Paper: PMC11779965
Source: Rummagene, which extracts columns of genes from supplementary tables. Genes are given as human symbols even where the study used another organism, and not in the table's order.

Column: 41467_2024_55027_MOESM1_ESM.pdf-24-C2
Genes (10): BBS9, C12orf57, C5, C6, C7, C9, OCA2, PLAC8, SUPT20H, TBL1XR1

Column: 41467_2024_55027_MOESM1_ESM.pdf-25-C5
Genes (8): BBS9, C5, C6, C7, C9, PLAC8, SUPT20H, TBL1XR1

Column: 41467_2024_55027_MOESM1_ESM.pdf-26-F2
Genes (9): BBS9, C12orf57, C5, C6, C7, F3, PLAC8, SUPT20H, TBL1XR1

Column: 41467_2024_55027_MOESM1_ESM.pdf-26-C4
Genes (10): BBS9, C12orf57, C4A, C5, C6, C7, C9, PLAC8, SUPT20H, TBL1XR1

Column: 41467_2024_55027_MOESM1_ESM.pdf-26-S
Genes (9): BBS9, C12orf57, C5, C6, C9, F2, OCA2, PLAC8, SUPT20H
